Paper: PMC7573076
Source: Rummagene, which extracts columns of genes from supplementary tables. Genes are given as human symbols even where the study used another organism, and not in the table's order.

Column: Table_1.XLSX-Elution_Group-Supplementary_Table_S1_Chicken_proteins_identified_by_LC_MS
Caption: control and differential band groups, respectively, with 70 proteins overlapping in the two groups (**Supplementary Table S1**)  Click here for additional data file
Genes (192): RPS23, RPL13, NSDHL, RPS15A, RPLP2, LMAN2, IFIT5, PPIA, RPS10, RPS17, UGT2A3, RPL23, HSPA5, TUBA4B, PSMD2, TPM1, MCAM, RETSAT, COPZ1, LMNB2, HSD17B10, MVP, NSF, HERC4, PSMD1, SLC25A3, HSPA9, RPL12, CCT4, GAPDH, RPL30, COPG1, DARS1, SCAMP2, PSMC2, ITGB1, NPM1, TPM2, RPL31, ITPR3, RPS4X, THY1, VMA21, TUBB4B, RPS7, PRDX1, CAPZA1, IQGAP3, PDCD6, HSPB9, ARF4, COPE, TUFM, RPS2, ITGB2, RAB6A, ATP5MF, RPL5, ATP5PB, TUBAL3, RPS3A, FKBP5, PGRMC1, DDOST, RARS1, CANX, RACK1, PSMD14, GSTA2, EIF3F, EIF3A, SLIRP, MXRA7, ACTA1, RAP1A, RPL19, RAN, TPM4, COPA, PSMB2, HSPA1A, RUVBL1, ACAD9, HSP90B1, HNRNPH2, DDX39B, BRI3BP, SEC61B, CCT2, HSPA8, CNP, RPL22, ARPC4, SDR16C5, DHRS7, DNM1, IFIH1, CCT8, ANXA2, LANCL1, PSMC1, SLC25A6, SERPINH1, RPL11, SNRPB, NUBP2, CD99, RPLP1, RPS14, RPS16, ETF1, TCP1, ERGIC1, RPS13, MYL6, STAT1, ATP1A1, KRT7, TOR1AIP1, LSS, DDX5, PSMD12, HADHA, EEF2, RPS25, DYNC1H1, RAB1A, RPL24, ACAT1, CTNNB1, ASNS, RAB7A, DDB1, TMEM33, UBB, PSMD11, TPM3, RAB5A, LMNA, RPS11, LRPPRC, MYO1C, PDGFRB, TUBA4A, CCT3, RAB10, ARCN1, PSMC5, RAB2A, EIF3L, COPB2, RPS8, PRPF8, NUCLEOLIN, MRPL12, RSU1, EPRS1, PABPC1, PSMC3, MYL12B, CCT7, RPL8, BSG, HSPA4L, RPS28, KIF5C, ACOT9, CDC42, RPN1, RPS24, PSMC6, HSP90AB1, GSN, GOSR2, HOMER1, DLST, HSPB1, TUBA3E, RPS3, ENDOD1, MYH9, PRDX3, RPL9, RHOA, RPLP0, RPL4, HNRNPU, CCT6A, RPL27A, RBBP4, RPL26L1, LRRC59

Column: Table_1.XLSX-Different_bands_Group-Proteins_identified_in_Different_bands_from_silver_stain_group
Caption: control and differential band groups, respectively, with 70 proteins overlapping in the two groups (**Supplementary Table S1**)  Click here for additional data file
Genes (186): CCT3, RBBP7, SNRPA1, HBZ, ANXA2, TOP2A, RPL31, XPO4, INTS7, HSPA8, DDX6, ILF2, EIF3G, DRG1, SMARCA5, EIF3I, RBBP4, RPL19, FXR1, XPO1, EEF2, TUFM, COPB1, TPM1, RPL4, EIF4A2, RPL37A, MSH2, API5, RPS3A, RPS24, CLTC, EIF2S1, NELFCD, RPL3, RPS15, HPGDS, SMU1, IFIT5, EEF1B2, LANCL1, EIF3H, RPS6, DDX19B, NUP205, TUBA4A, GCC2, SMARCA2, GSTA2, RPS8, KRT5, ARF1, HNRNPK, RAB1A, LONP1, TOP2B, PRPF40A, RPL5, RPS17, SSR3, CCT2, RPL8, RPS15A, KRT15, PDIA3, RPLP0, TRIP12, STRBP, PRPF19, RPS3, HNRNPA0, LDHA, ESRRG, GSTM2, CPSF2, RPS14, EFTUD2, ACTC1, DDX3X, PRPF38B, KRT6A, SMC3, HDAC2, RPL26L1, MCM6, FEN1, VIM, PRKAR1A, EIF4A3, RPS4X, U2SURP, DDX21, RPL9, NAT10, HSP90AA1, DDX39B, RPL23, KIF21A, NOP56, RUVBL1, HNRNPA2B1, TUBB4B, SMARCAD1, MXRA7, RPL27, SF3B1, TARDBP, IFIH1, RPL14, RBM8A, HNRNPH2, CNN3, HSPA5, CCT5, EEF1A1, PSMD1, CNOT1, DDX5, TNPO1, EIF3A, STT3A, ATP5F1B, HNRNPU, PARP1, ACTB, CCT7, SF3A3, TCP1, GAPDH, PABPC1, RBM39, INTS1, ABCE1, SNRNP40, SNRPE, KPNA1, EIF3K, CAP1, HSPB9, HSPA1A, RPL13, DYNC1H1, ENO1, PRPF8, CUL5, DDX18, MYH9, PDCD11, RBM25, ELAVL1, UBB, GSN, H3-5, KPNB1, HSP90AB1, SEC23B, EHD3, CCT6A, RPL7A, SF3B6, SNRNP200, RPS2, TMX4, ETF1, RPS10, PTBP1, MCM2, EIF3L, PKM, PSMB2, HSPA9, RPL18A, GCN1, EI24, PAMR1, CBR1, CANX, RPS23, PRKACB, SRSF3, GLYR1, HSPD1, SERPINH1, CSE1L, FAT4, RPS7
